Paper: PMC7040234
Gene lists read by software from the paper's tables and supplementary files (Rummagene). Names were converted to human gene symbols, whatever the organism studied; row order is not kept.

Column: Data_Sheet_2.xls-mutations_in_ClinVar_database-gene
Caption: Click here for additional data file
Genes (5): RET, VHL, NF1, KIF1B, SDHB
